Source: Rummagene, which extracts columns of genes from supplementary tables. Genes are given as human symbols even where the study used another organism, and not in the table's order.

Genes (25): BAG3, BCL2A1, BCL2L10, BIRC3, CASP10, CASP14, CASP4, CD27, CD40, CD40LG, CD70, CFLAR, FAS, FASLG, HRK, IL10, LTA, LTBR, PYCARD, RIPK2, TNF, TNFRSF10A, TNFRSF1A, TNFRSF9, TNFSF8
Column: i2164-2591-8-5-18.nxml--Gene
Caption: after magnetic hyperthermia in Y79 cells when compared to cells exposed to DCION alone (**Table 2**)  Top 25 Genes Upregulated 24 Hours After Magnetic Hyperthermia in Y-79 Retinoblastoma Cells Treated With 1 mg/ml of DCIONs Compared to Y-79 Retinoblastoma Cells Exposed to DCIONs Without Magnetic Field ApplicationTNFFASLGBAG3IL10CASP14PYCARDTNFRSF9LTALTBRBIRC3CD40LGCFLARBCL2A1BCL2L10TNFRSF1AFASCD40RIPK2CASP10CD70TNFSF8CASP4CD27HRKTNFRSF10A

Paper: PMC6779177
